Gene lists read by software from the paper's tables and supplementary files (Rummagene). Names were converted to human gene symbols, whatever the organism studied; row order is not kept.

Genes (11): AKT3, FOS, GRB2, JAK1, JUN, KRAS, MAP2K1, SHC1, SOCS3, SOS2, SRF
Column: ijmm-32-02-0281.nxml--Gene_symbol
Caption: suppressor of cytokine signaling 3 (SOCS3) and SHC1 were significantly downregulated in the VSELs (**Table I**)  Distinct expression of certain IGF-1 signaling components when comparing VSELs and HSCsJUNFOSJAK1KRASSOS2SRFSOCS3GRB2SHC1MAP2K1AKT3

Paper: PMC3776718
